Paper: PMC9203278 (part 4 of 5)
Gene lists read by software from the paper's tables and supplementary files (Rummagene). Names were converted to human gene symbols, whatever the organism studied; row order is not kept.

Column: 41556_2022_932_MOESM7_ESM.xlsx-Common_within_-_10kb_TSS-Genes_TSS_within_10kb_of_a_common_peak_p_0_05
Genes (2353): UTP20, THNSL2, RAP1GAP, ABHD17A, LNPK, SYBU, BMF, LZTS3, RNF212, SMIM20, SLC1A3, RBM28, TCEAL7, RIPOR2, SAMD12, PXYLP1, GOLGA8B, CPEB1, NETO1, SEZ6L, SLC39A8, CUX1, MEAF6, CHST6, FCRL1, SFN, MACO1, AKR1B15, ADCK2, SEC14L5, NLRP14, IDH3B, STXBP5L, COX8A, RIMOC1, CSNK2A1, PTP4A1, RASGRP3, SLC7A14, INCA1, SPACA3, CCDC57, ADGRG5, AJUBA, GNL2, RREB1, YPEL1, SEPTIN6, TFG, ERICH4, DEPDC7, HLA-C, SRRM1, TTLL9, PCSK9, LIMCH1, TSHZ2, TBC1D1, AQP2, AAGAB, NBPF3, SLC12A8, CDKL2, OR6Y1, ADGRD1, TASP1, TTYH2, RNPEP, SMIM10, CEP170B, LSAMP, UTP25, NABP1, GPAT4, OR2J2, GPR162, H3-4, PRDM7, MMP9, STMN4, CMTM4, PNLIPRP2, SLC25A41, CDH20, MAP3K7, SSH2, RGMA, SNX7, ABHD14A-ACY1, FH, ACER2, OTOA, SPATA6L, ARRDC5, ESRRG, ACADS, KLHL12, ADRA1B, UGT3A1, LRRCC1, MLLT1, ABT1, SKIDA1, PDIA5, ATP2B4, CPZ, MMP11, DENND4A, ZIC5, RP9, OR6F1, KCTD14, LIN54, CXXC5, LEMD1, KAT2B, GAS2L2, RCAN2, SGO2, NALF2, SCGB1D2, CRYBB1, SLFN14, KCNK13, PACS2, ICA1, ZPBP2, CLDN9, GRIK2, ST6GAL1, TGFBR1, CSMD2, GPR155, SMAD1, RNF222, CCDC186, DUSP14, NCOA2, SOWAHC, C4orf36, TPGS1, MAPDA, MIER3, SLC22A31, FCAR, GRIA1, CNNM4, CHRNB2, PIK3R4, SYNPR, FAM229B, IRGM, ST6GALNAC4, MYLK4, RSAD1, PNMA5, BCL11A, WIPF3, DNAJC6, CD274, BBX, RNF130, SLC15A3, P2RY8, WIF1, NLRC4, PET117, UGT1A10, PAM, TCP10L, STK17A, CCNG2, MOBP, MYD88, COG3, TCP11, SLC38A7, LGR6, SDAD1, ATG14, TBPL1, GJA3, GADD45B, PAQR7, ADCY8, NEDD4, GCA, PFKFB3, OTC, SMPD2, CDKN2D, LARP6, CCDC30, BPIFA2, HLA-DOA, NHP2, MYLIP, PFKM, CCL23, GORAB, NRSN2, CAMK1G, PRR5, ZNF543, ALPL, OR6K3, OSBPL6, ISG15, CD160, PTPRN, BMS1, SLC9A5, REG4, PPIH, YWHAQ, EPB41L5, MYRF, PDLIM1, TCF7L1, MEF2C, SYNM, ARSI, JAM3, SPINK4, VPS26B, CCN6, RHCG, EIF2S2, ADAM19, TMPRSS6, ZNF280B, CXCL9, RBM43, DERL3, USP30, UPK2, STX1A, MRAS, CADPS, TAPBP, ELP3, ARL8A, CFAP43, EPB41L4B, SCPEP1, FBXL7, S100A8, TMEM207, GRAMD1C, IGLL5, FEZF1, SRP19, ADGRE3, STAG3, PIRT, FASTKD4, CKM, KIF2A, ACAT1, PCED1B, SPTBN4, ARHGAP44, CHST4, CXCL13, APBA1, CMSS1, FMNL2, FITM2, PSMD11, ADAM8, GEMIN6, TGM5, PNMA3, CCDC181, MIMS2, ZNF75D, ZNF823, ANKRD13B, CYP8B1, NDFIP2, SFTPA1, NCKAP5, MAGEA1, SPINK8, HAAO, TRO, DUSP2, FOLR3, PLA2G15, RASGRP4, CD207, ACKR1, NYNRIN, CELF5, PDIA6, BCORL1, PHF10, MIEF1, EFCAB12, FMN1, UBXN2B, ERICH3, TLE2, EFHD2, TTLL3, MRPS22, TYW2, CFAP221, VGLL3, C1QTNF9B, SYCP2, RPGR, ARHGAP33, ABCG2, PRR14, HTR3E, PCDH10, IFFO2, RNF13, ATP6V0A4, SLC2A4RG, ADM, GLUL, L1CAM, CLC, FREY1, NGLY1, TMEM51, SMAD5, DNAAF9, TMEM106B, MON1B, MFHAS1, PHF20L1, DLG1, ARSF, SVIP, FBXO28, GCSAML, SLC4A5, BACH1, EFNA2, POU2F3, H2BW2, MYBPC2, RAB27B, COL21A1, RGS3, SCOC, SMIM10L2B, BCL6, CAST, MTMR6, SMYD5, DCAF8L2, BRF2, INSYN1, SERPINB6, RHOC, YBX3, CHMP6, PITPNM1, DOCK3, PRRG3, CPA5, NTRK3, E2F8, CRIPTO3, NADK2, WBP2NL, MYO1E, TMIGD1, GPR65, IFNA5, MBP, SYN1, DLG3, OR1B1, EMID1, HEMK2, FKBP5, ASMTL, RCL1, SDK1, EML1, GXYLT1, ABCC6, NELL2, FLNC, NHERF1, SLC25A39, PRPF40B, INPP1, CCL25, MBNL3, TMEM114, TOMM34, SYN2, SH2D7, OR52M1, DIRAS1, CFAP161, GRN, UNC13C, SNCA, RTCB, SAXO6, MRGPRX4, MAP2K3, ATP2A2, GUF1, SIGLEC1, SEMA5B, YBX2, FCHSD2, TPM1, DYNC1LI2, SPINK1, SASH1, SPATA13, MARK3, RET, SCN2B, NAALAD2, PRDM2, KAZALD1, CD200R1, ZNF584, RPS19, NLRP1, OR2W1, HYI, ZMYND11, PRKCQ, PDYN, ZC3HAV1, SLC33A1, TICAM1, CXorf66, VPS18, ANTXR2, PTPDC1, PDE6D, TMSB15A, OR2Y1, GTF2F2, TMEM218, LRRC8D, STAC, PDE5A, ZFR2, TTC14, SGSM1, MAPK1IP1L, ZBTB34, ZDHHC22, NUBPL, LPA, SLC16A2, ZNF514, NAA38, CLN5, MTIF3, PAQR9, HGF, CDH15, KRT33A, LYN, EFNB1, GFAP, DNAJC19, ANKLE1, COQ2, CHCT1, FOXB2, TMEM217, ENC1, MAGEA11, CYFIP2, TRPM3, PRLHR, GALE, HTATIP2, SLC25A26, ADGRE1, DUSP4, LYSMD4, GIMAP8, NIT2, OR51D1, PTCH1, ATP10D, CACHD1, NOX5, MYO7B, MOB3C, SQOR, KIAA1614, RASA3, TP53I11, VAPA, RAB33A, GLUD2, IL1RN, DEFB134, EVI5L, LSG1, SIGLEC12, TNIP1, ACHE, CYC1, HLA-F, ABTB1, DOCK5, DYDC1, MPP3, LTBR, EHD3, VEGFB, NDUFAF2, FYRD1, LRRC37B, PDGFB, AP3S1, PAH, SHISA4, FOSL1, BEST4, ANXA3, IRAK2, SBK3, OR5B17, URGCP, RHBDF2, DHRS7, NOC3L, SAA4, TGM2, TTC4, MAP3K10, BPI, CARMIL3, NTRK1, THRA, GRPR, TECTB, KDELR3, QSOX1, TBC1D15, SCN8A, APCDD1, DISP2, RAB40C, KDM6B, NAP1L5, FGR, SLC37A1, PTS, MCUB, SOX6, BBC3, PGLYRP4, RAB42, PATE2, METAP1D, TNFSF11, JAM2, IMPDH1, SST, ALG14, PLPPR2, ENPP3, RALGPS2, CA13, JCHAIN, ADAMTS10, SCAND3, MAFF, ETNPPL, NSG2, GAL, IL36G, SMARCD3, VPS37D, EFR3A, SLC35B4, SLC39A3, TIAM1, RNF2, DEFB129, NCEH1, RTF2, SYNJ2, SLC35G2, NXT2, NXNL1, CDC42EP2, YAF2, ASGR1, PCMTD2, CLCF1, DNAI2, MLYCD, OGDHL, LAPTM4A, MOGAT2, PRKAG2, FTCDNL1, FYN, DCT, ANO2, ZNRF1, C3orf52, CETN2, CGNL1, TEKT2, GUCA2B, CD300LB, ATP11B, IFNK, SPATS1, TBC1D14, NPHP1, CUX2, CREG1, PHYH, SEPTIN4, ATG16L2, CAMKV, BOD1L2, BIVM, RHBG, ARMCX5-GPRASP2, CCNP, ZNF148, TMEM190, FAM228B, RAMP2, RYBP, CNTD1, ISOC1, SLC19A3, ELOVL5, PTX3, GLDC, DCAF8, ARSB, PSEN2, PSMC1, TUT4, ZNF132, USP14, ETS2, MKRN2, FAM229A, MYOC, DLD, PATE1, CORO7, SERAC1, GBA1, ASRGL1, ARHGAP21, CACNA1A, TRPM4, COL20A1, NRSN1, LRRC36, SAP30, OR1K1, CFAP47, CRPPA, SPINK7, ALLC, VASH2, TDRP, C1R, KHNYN, ERFE, MINDY3, TMEM74, NAGLU, LENG9, PIK3AP1, ERO1A, CFLAR, KCNE5, SGMS1, ARHGEF25, JADE3, ILKAP, DGKZ, SDC3, CACNA2D1, ANKRD33, PGF, CKAP2, FCGR2A, TEX48, SLC13A5, SHISAL2B, MAN1A1, JAK1, MPL, TSPAN13, EVI5, PRR5-ARHGAP8, SLC52A1, FN3K, CEP112, IL17RC, PDLIM4, PALM2AKAP2, SPATA22, PIP4P2, CYP1A1, KIF26B, CCDC136, NR3C1, SLC68A1, TTLL10, TMCC2, NEURL1, DIPK1A, DPF1, GINS2, FOXP1, BPGM, HERC6, WDR91, CRTAP, RPS6KA5, PLSCR4, TIFAB, PGBD2, TSC22D3, MED6, WFDC6, NRP2, CFHR4, LYPD6, KCNMB3, RHPN2, HYLS1, PHF3, KCTD19, ADAMTS12, CGRRF1, C10orf95, MATK, EZH1, PMPCB, CAMKK1, DCTPP1, PARP8, RPL26L1, ATP2B2, CAMTA1, GPR6, PVRIG, SLC25A19, CAMK2D, KRTAP5-3, SLFN13, FOSB, ZSCAN9, AMMECR1, PRPF18, ITGA6, RAET1E, LAIR2, COLQ, LRP12, ACSBG2, SLC25A36, CYP11B1, BET1, DPYD, HCRTR2, ACSL1, CTSV, CNOT6L, GP5, NKAP, SERP2, L3MBTL3, THSD7A, CLCN2, RUSC1, CCDC27, CD44, USP2, LYST, PRR23B, PTPN13, FAAP20, CACNB2, ETS1, SMIM10L2A, EEF2, PALS1, PC, TPD52L3, CFAP299, SNRK, AK4, NPR1, MAOB, ARG1, PLEKHB1, MIXL1, MCF2L2, HRCT1, OR5AU1, SCARA3, PPP1R1A, ITGAV, ATP2C2, DNAJC13, ADAMTSL5, TJP3, ARHGAP26, LEFTY2, ITPR3, PARP14, MRPS33, ZNF334, ABAT, WSCD1, STXBP3, CCDC81, CLVS2, MOCS1, ACTL10, ARHGAP23, ZFP92, TUB, KRT81, RNF223, SMIM38, RCAN1, SLC25A24, OLFM2, IRX6, SLC43A3, DENND6B, GJA10, B3GNT3, SHB, ETV5, TPH2, WTIP, RAB40A, CYTH1, CACNG6, RAG1, TNFRSF18, MCEMP1, RAB15, SAMD14, LPIN1, TASOR, DOK4, TOMM20L, NKAPL, ALCAM, NUGGC, KLF9, TTC9B, FANK1, IL13RA2, DEFB127, UQCRC2, RBMS1, ATP2A1, MEIS3, KAZN, DLGAP1, PAX4, CCL3L1, CAPN14, DRC1, GPRIN3, ITPRIPL2, SLC16A13, HRH1, PKDREJ, LRP4, GPRIN1, ENTPD8, PRKAA2, COL9A1, VAMP7, KNL1, GPR85, XK, EMC3, SPTBN1, TNIK, APPL1, UBE4A, DAP, LYPD6B, EMP1, ECE2, COTL1, SERTAD4, MYOM3, SHANK2, ZNF175, BTNL8, CPAMD8, DGUOK, PERM1, ZNF223, NAE1, KRTAP9-9, PLK3, TMEM71, RALA, NRIP3, PDZD8, SLC5A4, OC90, CAB39L, NUDT19, PRDM14, FN1, CBX7, DPP6, SOX5, KLF13, IL5, UNC5D, INAFM2, CRACDL, SH3BP2, CPNE2, FABP1, THEM5, PRSS16, INPP5D, PRAME, NLGN1, STX7, TIPE1, ANPEP, PPP1R14A, POLR2K, FHL1, SERHL2, RAD9B, NBPF1, ASIC2, VOPP1, COL13A1, MAP9, TVP23B, SPTLC1, KLF3, PIGM, HIGD1A, MTMR7, DCANP1, OTOG, DAGLA, BCKDHB, ATP6V0E1, SPC25, R3HCC1, CFAP77, LRRC15, TRIM3, BPTF, SARDH, SLCO4A1, GPX3, SCN7A, NRDC, TMEM31, FNIP1, MMP2, GNAS, SF3B5, TMEM131L, NAV1, ACR, IQCC, GNB4, IGFL4, PRKAR2A, PWWP3B, NBEA, S100A9, LETMD1, OAF, NDNF, PPA2, SLC16A7, ANKRD7, SPEGNB, ENDOD1, PPDPF, MYOCD, AOX1, KRT7, CCDC126, CAMSAP2, ANKRD6, AARS2, DCTD, CD82, ACVR1, FKBP9, CCDC171, COMMD2, MTA2, AKR1B1, CANT1, ABR, LRRC52, LAMC3, FABP7, DNAAF11, WNT8B, CROCC2, ZDHHC14, ITPRID2, HBEGF, BTBD3, JHY, CDK8, HPF1, BIRC3, EVA1A, PRXL2A, BLMH, EFNB2, STX6, FAM111B, SOST, ZBTB18, ADGRA3, CDC42EP4, TMEM141, PPARD, TAL2, PLEKHG6, SCARF1, ZNF263, CYP4B1, DUS1L, CSAG1, CACUL1, RAB11FIP4, KRT72, PXDN, CLGN, TMEM268, IRF2BPL, MVB12A, ZNF275, TTC8, ENOX2, FOXK1, ITPR2, TMEM200A, KLK7, TPM3, CHST13, ZMYM1, HLCS, HADH, CAMK1, FAM20B, SPAG4, CIMIP4, IL40, GAD1, SMURF2, GRPEL1, ADGRG4, HLA-DQA2, EPB41L2, TMEM86A, SSTR2, NDP, TSPAN17, HHIPL1, ANKRD28, NCK2, CCND2, SIAE, CDC50B, LOXHD1, PNMT, SMOC1, GOLGA8A, SLC4A10, ZNF600, TNFSF4, MOV10, ZNF648, C19orf12, GRB10, TSLP, TREML2, DCBLD1, UBE2L6, DEFB125, PLA2G4A, ASB8, RNASE7, SFXN3, ABCC10, TRIM40, ZG16, TM9SF4, PCYT2, TNFSF12-TNFSF13, USH1C, MPHOSPH6, BPIFC, ZSCAN5A, HNRNPAB, IL17C, CHRNB4, NEFM, IRS4, COL8A1, ZBTB45, SESN3, AMPD1, MT1G, KCNAB2, ABHD16B, PBX4, SULF1, OTOF, IL12B, VSIG1, SPON2, THBS2, MAOA, FAM53B, MTUS2, KLF12, CHST9, PRPS2, RBM11, MTCL3, NPTXR, DIP2C, SYT11, CYCS, VSTM4, PPT1, DMBX1, ZNF322, ATP11A, NGDN, STARD8, SLC45A3, DNASE2, ZBTB14, SPATA31F3, DNAH2, HMSD, PPP4R4, ITPK1, KSR1, MEI1, TEX15, LRRC23, NCOA7, DCUN1D5, TNFSF15, ABCC3, PREX1, TLCD4, MED9, SYT12, PACSIN1, CCDC60, PLEKHA6, HSPB1, TMX4, CD55, ZC3H12C, TJP2, VWDE, CTU1, TBC1D20, COL6A3, DISP1, PIP5K1B, WDR43, METTL18, TACSTD2, SFXN1, BTC, TNMD, ZFP90, GOSR2, NUP58, ABCC8, RRAGD, MMEL1, C2CD4C, IDH2, CYB561D2, USP17L2, HMCN1, LYLDT1, SYT9, SCGB1C2, UBLCP1, CXCL11, PYROXD1, ZFR, APLNR, PTCHD4, CLDN23, DNAH9, KLK3, CLMB, CRYGN, KIF13B, AQP3, ENTREP1, NTN5, UVRAG, TIPARP, TP63, LRRC4, KIF3B, CHP2, L3MBTL4, ACSF3, TJP1, PASK, TRIM15, STEAP1, MSI2, SCN10A, HSD3B2, WSCD2, FAM114A1, NEK3, ARHGEF6, HACD4, KRT76, NUCKS1, MAPK13, RANBP17, CLDN2, RFC1, PLAC8, LRGUK, SLC26A8, PLEKHO1, TOR2A, ADAM22, SLC38A11, HSPA12A, PRSS22, CCL21, OPTC, GLRA2, CTLA4, PSMG4, SATB1, GOLGA7, PIP, CD6, FGF16, CHD7, UNC13A, FADD, TPRA1, SAMD4A, ADCY2, TSNARE1, XAGE5, CD84, GABRG1, ELMO1, CMA1, CAVIN1, LRRC7, CLDN14, DNAH7, ART5, STRIP2, KAT5, RNF111, HTD2, ZBTB10, BPNT2, IL27RA, RLF, DMPK, MYH14, OR1E2, THBD, AHSG, PRR15L, AGAP1, ZSCAN12, CFAP300, CCL28, TOMM5, DES, AMOTL1, UPK1B, NMT2, PI3, PPP2R2D, TTC39C, PHC2, CPSF4L, TTYH1, ANKRD13A, PRKCD, TGFBR2, EEFSEC, ZUP1, PHF13, EXOC6, TRAPPC9, ERCC1, NDUFAF6, FOXN4, WDR72, B4GALT7, CLTB, TMSB10, CYB5R1, AP2B1, SCGB1D4, PHPT1, PRLR, GALNT17, GSC, NPSR1, TMEM37, KIAA0513, TCFL5, PROX2, SELENOV, PRKAR2B, MRFAP1L1, CIMAP3, MAMDC2, RBP1, KCNC2, TAMM41, CTBS, CDON, PTN, RNF125, CAMSAP3, PPIC, TTC29, CNKSR2, OTUD4, GLI3, MORN5, ADAMTSL2, LPCAT3, NPFFR2, FBXL20, FSCN2, FGFR2, RECK, SH3BGRL2, NFATC2, OR10Q1, PMAIP1, RGS22, BEX2, ZNF862, TSPAN2, C20orf202, LRRC37A3, TP53TG5, KRAS, PLIN5, PHF7, OR1L6, ZNF709, CFAP54, MFSD2A, TLCD3B, C2, SDC2, ACAD9, M1AP, RIMBP2, ULBP3, DYRK4, PDZK1IP1, STARD13, SPTBN2, MORC4, HDAC11, MBNL2, PLGRKT, PKM, RXYLT1, OBSL1, NFKB1, RTL8B, CEP85L, SLC25A53, KRT75, MYOM2, CLDN12, DNMBP, CHST11, RFWD3, TCEAL2, SLC48A1, CALM1, RD3L, OR2S2, LRP3, KLHL23, DNM3, SEC14L3, OCLN, KLHL6, HOOK1, SOCS7, ME3, CNFN, EFNA3, BTG3, HSD11B1, FAH, PIK3IP1, MCTS1, XYLB, LMTK1, FILIP1L, EXO5, NR1D1, ZNF641, RAB9A, PRICKLE1, CRAT, TMEM9, KCTD21, ARRDC4, MED12L, MAPK8IP1, WDR19, BPIFA3, ADAMTS6, CATSPERQ, ABCA2, SNX24, CD300LD, C8orf88, SQSTM1, ZKSCAN3, CA4, SPRYD3, GPHA2, STEAP3, TGFA, NTM, DISC1, USP1, DIO1, TMEM185B, CEACAM20, KCNQ2, MMP14, TSLIG3C, RNF122, METTL24, TTC7B, SLC35F3, CCDC175, NUP210, PAIP2B, PYGL, SLK, PIGS, FBRS, CMTM7, KDM4B, CDYL2, SGCA, REEP5, SIX4, PTGES, GSDMA, KLHDC7B, PHETA1, SVOP, NOL4L, ZNF799, PON1, TRIM33, IGFBP4, PTPRR, GAREM1, NFE2L3, IL12A, MDH1B, TLNRD1, RUFY4, PLEKHF1, SLCO4C1, GSTM4, ACSL4, MAST4, ATP6V0E2, PRKD1, RAB12, PATE4, IGSF21, PKD1L3, NINJ1, CFL2, KIAA1210, CCL8, RPL6, ANKRD36C, OSBPL5, DYNC1I1, TSPAN18, PPP2R5C, TET3, RFC3, ZNF671, SYCE3, SCHIP1, MCFD2, TUNAR, SUGCT, CORO1A, SH2B2, RPS6KL1, HSD17B10, ANKRD45, CCND1, FHIP1A, SRSF8, CYP19A1, BCAN, PALLD, TNS2, CYBRD1, CLDN25, CEP83, NACA2, KLHL36, ACTL9, SCG3, CCR10, OLFM1, POLB, UGT1A3, PAG1, FAM241B, PRKCZ, NOD2, RAMP3, DIPK1B, TMEM266, PES1, PPP1R2, URI1, GOLGB1, ZNF276, NR4A1, TASOR2, BATF, FLRT1, HUNK, PRICKLE2, SOX4, APPL2, KIR3DL2, COL11A1, GPR19, PLK2, IL20, SYVN1, RADIL, CCDC69, OR10AC1, HORMAD2, CPNE9, SIRPA, MARCOL, PYGB, TLCD4-RWDD3, ALS2CL, PWP1, PTPRA, FAM131B, EPC2, SPATA7, KCNMB4, B3GALNT1, CIROZ, BCL7B, XPNPEP1, SCNN1G, TRIM29, RACGAP1, GRIK4, CLIC5, AHCYL2, VSIG10L, CEACAM5, TTC22, PRSS36, PIAS1, WNT3A, IFT57, TACC1, ARHGAP45, OPN1LW, IGIP, PLOD2, CLTRN, STX1B, PRSS35, SP7, GRIP1, MUC12, AMBP, CNTN1, EDEM3, SFTPA2, MAP3K7CL, RGS8, RBM20, MICU2, ADGRB2, GPT2, SLFN12L, PNMA1, MIA3, TCEAL9, TOX3, HEPN1, BIN3, ATXN7L1, C2CD2L, CFAP53, KRT86, GNAL, ANKK1, SNX18, PURG, PIK3C2B, ENPP2, CTDSP2, PIGH, SORL1, AK9, FNTB, C1orf116, CFAP74, PDPN, RIPK1, JAKMIP1, WIPF1, ANXA11, TANC2, ULK2, LILRA5, WNT2B, ADCY5, MOK, PRCD, DYNC1H1, PDZRN3, ZNF318, SUSD3, DPY19L2, SCML2, BFSP1, CFAP263, SLC66A3, EPG5, ERN2, DDX52, LRRC53, CRB3, PLA2G1B, MASP1, HINT3, CFAP210, TMEM161A, TMEM185A, SH2D2A, DMD, PTGR1, C2orf81, UNC79, SREBF1, SRGAP3, ZNF324, CPXM2, CD99L2, CFAP36, KCNK5, CARNS1, TCEAL8, HTR7, NRG1, FRMD3, ALOX12, VDR, ADORA1, PDE1B, DUSP15, NIPAL2, TAS2R40, DYRK3, IL36RN, RABGAP1L, ODAD2, IFT54, GABRG2, MYO6, OR1Q1, UPF1, EOMES, SUN5, CPQ, IFITM10, ZNF292, FAXC, PTPRS, WDR86, CASP7, ERRFI1, LGALS13, PRMT9, ZNF333, SLC29A3, LRCH2, SYNDIG1L, ROCK1, LARGE2, MBOAT1, PGCKA1, DBNDD1, RHOG, DCAF12L2, TGFB1, LGALS8, GPX5, KRABD3, CCDC86, ALG6, IL38, TTLL6, NIPSNAP3B, CCR9, GALNT15, GNG11, CTXN2, TMEM92, DMAP1, TNR, XKR9, CHI3L2, SIRT2, CEACAM8, ZNF184, CAPN3, YPEL5, MSL3, CNNM1, PALM3, SHTN1, RNF225, IGFBP6, GABRB2, PRMT8, ASAP3, CHCHD6, PHACTR3, DGKB, CAP2, PDE4B, ZBTB32, CIITA, WDR41, ABCD3, FABP5, GAMT, MXI1, OR9A4, HTR5A, CSNK2A2, FZD5, DCDC2, REN, INSR, PAMR1, BEX5, UBASH3B, HIP1, C1orf74, RGL1, DOCK2, TGM7, ODF2L, SYNC, UGT8, FKBPL, SURF4, HSPB6, SLC2A9, CREB3L1, AMTN, PDCD5, S1PR5, RGS9, GNAI2, DMXL2, KDM3A, TMCO4, RHEBL1, SMUG1, SRPRB, ASPRV1, ARFGAP3, SCRG1, OLFML2A, FXYD7, LRRC55, NEURL3, AHCY, NENF, VBP1, BRAF, RGS14, KLHL14, ELN, SSPN, LCLAT1, RPS4X, OGDH, KIAA0319, TMEM40, FERMT1, ARHGEF3, COBL, CHIT1, ZNF836, TP73, NDFIP1, SLC35F2, KIF21B, ABHD11, WDR6, FMO1, FMOD, ZFP30, PSME3IP1, ADAMTS20, SPRYD7, RNF43, FAM47E, DNAJC11, ANGEL1, NUTM2B, MAGEE1, KDM4E, WFDC2, FUT1, NFE2, ARHGEF38, ZNF551, SRGAP1, SELENOK, S100A12, VSNL1, PSD3, CEACAM18, EDIL3, NRXN3, F13A1, GIMAP6, MTMR9, PPM1D, RERG, PRDM1, RNASE3, ATG9B, LRIF1, PDIK1L, ACTR10, SSU72, NAAA, LRRC20, ERAP2, MBLAC1, BDNF, PZP, LURAP1L, CSNK1D, HECW1, TNIP3, AP3B2, IDUA, SCGB3A1, QPCT, SLC22A17, CALB2, GDF9, NOVA2, CLDN16, GCNT1, EML4, CD3G, NEIL2, KIAA1549, SLC38A2, CFB, OR6C4, ACOD1, S100A7A, ZNF462, SLC25A37, NACAD, H2BW1, FAM135A, GABRB1, COPG2, HLA-DMB, PCDHGB6, DLG2, OR1D2, KCNMB2, CMIP, DNMT3A, MCMDC2, P2RX7, GPR142, NUCB2, ADRA2A, TTC28, C1orf216, PIP4K2A, TCEAL3, TTC12, ANKRD36, OR6B3, CWF19L2, HNF1B, PLD4, PTPRF, EOLA1, HOMER3, CYP4V2, MYCBPAP, TTC39B, ADGRL4, PPARGC1A, ADPRH, AAAS, CCDC182, DNAH6, SPMIP6, KLHL15, KRTAP5-5, OR5AN1, MYADML2, LDLRAD3, CREBRF, EFCAB3, SERGEF, HGH1, DUSP7, URM1, PPP1R3C, EPOR, GFI1B, EXOC6B, ADRB2, ABTB3, TIMM10, CORIN, PRELID2, HABP2, HPR, BCL2, LEUTX, TNN, VILL, ANKS1B, GABRA3, KCNH6, DLEU7, GPR63, LINGO3, RNF208, SPINT3, GDAP1L1, ARID5B, ZKSCAN8, DYNLRB2, WFIKKN2, NAGA, SDR16C5, SYT6, HAUS7, HDAC5, HIF3A, IRF1, UGT1A7, CABLES1, RBMX2, ACVR1C, LIPG, LTBP1, SLC24A3, CHST8, UAP1, DSG2, ARPC2, DENND5B, CSF1R, FAM151B, KHDRBS3, ATRNL1, RUNX1T1, RGN, PCDHGC3, SYNPO, CDH10, STUM, ZFYVE27, CLSTN3, DGKQ, FGF12, KANK1, ZSCAN5C, LRRC4B, PRUNE2, RAB39A, ZNF780A, RIPOR3, GSAP, ZCCHC14, TMEM242, LRIT1, SPTSSB, LRFN1, TPPP2, SACS, LEMD3, LAIR1, TPBG, LYPD3, NOXA1, DUSP1, CD300LG, TRAF3IP3, OR10V1, ELMO2, SYNGR1, TRAF3IP2, CIART, UMPS, FZD3, MNAT1, TTC3, MAPK8, CLCA2, GRAMD2B, PEAK3, FZD9, HRC, SLC35A1, FBXO6, KLHL13, CXCL2, NANP, LIPJ, ARG2, C8orf48, KLHL38, IQSEC1, SPX, MROH5, KCNIP4, SNX25, MRGBP, PDE4C, LZTFL1, DRC2, SLAMF8, F5, WFS1, FKTN, TMEM158, HMGCLL1, SLC2A4, POLM, MAP3K20, XPA, ST6GALNAC5, IGSF22, PARD6G, RAPGEF5, DAB1, PERP, C2orf66, RPP25L, EPHA4, PDE1A, MYF6, DYNLT1, KCNA10, CDH4, SH3GL3, TRIM2, FAM110B, CHMP3, MATN3, ZSWIM2, FARP1, RCAN3, ATR, PGAM4, ACVR2A, CLRN2, WNT3, UACA, RAB23, CIT, TBC1D31, RSPO4, ANKRD42, ZNF304, SLC34A1, TRPM6, CUEDC1, SEMA3C, OR5B21, SMARCA5, MYO1A, ZNF385B, ETV2, BRINP1, ACTR5, POLR1F, WNT9A, OS9, COL9A3, CABP1, MYO1B, GALP, VAMP5, BRSK2, C1orf94, KCNJ1, TAFA1, TRIM54, AKAP12, ICAM2, SUN2, CAV2, POGZ, ESM1, DCAF4, RMDN2, BCO2, AMPD3, CEP152, HIVEP2, ZMAT4, SFT2D3, NMS, AFF3, LRRFIP1, CABCOCO1, TXNDC5, TBX10, VRK1, PEAR1, SCAPER, MAP3K15, INSYN2B, REM1, FAR2, SLC25A43, SH3YL1, CXCL3, SLC35E4, IFI30, RGS2, OR10G6, TRAF1, ANKUB1, ANKRD53, PSD, KRT13, YWHAB, FOXR2, NXPE3, BCAM, PARP16, DCHS2, CHRNA7, TUT7, ZP2, RYR2, GPX6, PSME3, MET, VWC2L, ELP6, SCCPDH, SOCS3, HEPACAM, MPPED2, MICAL2, ZFAND6, KAT7, SERPINA7, PRR30, LBR, WEE2, AMELX, KCNA6, SDCBP2, LACTBL1, CEP19, LDLRAP1, FABP2, CFAP58, TNFAIP8, SNPH, HIVEP1, OR3A1, AEBP1, SRSF12, ADCY3, LRCH1, AKR1E2, FUT9, LPAR5, FAM171B, RARB, CRABP2, RPS6KA2, CXCL1, AFDN, CCDC14, DCHS1, ZNF792, XKRX, LYRM9, SH3RF2, IGSF10, BICDL1, MYO16, ARHGAP22, DNAI1, OXT, DCD, WFDC12, FOLR2, MYO10, DNAJC1, NR1D2, BPIFA1, DENND2C, RPA2, FAM43B, ASB13, SEC61A1, C11orf91, GLIS2, LENG1, TRIM68, NFIA, RFX8, WASF3, SPOP, KIF17, HECW2, CFAP69, MME, RPL38, PYY, MOSMO, RSPO2, GRIN2B, CNGA2, KCNAB1, REL, SCML1, MROH2A, GDAP1, BNIP5, ITGA3, ANKS6, FGL2, PPP1R1B, IQANK1, PACSIN3, E2F1, PCDH1, NTNG1, DBR1, IL36A, HAPLN3, FAM234B, KCNQ3, CCDC102A, TRANK1, LRIG1, CAPN5, RNF6, TTBK2, SHFL, KRT27, GPR148, ZNF777, OR13J1, XAGE3, OR5P3, DEFB135, CLSTN1, CCDC149, CRACR2A, ASAH2B, GXYLT2, TTLL7, MRGPRX3, ELL2, IGFL1, HRH2, ST6GALNAC3, ZDBF2, APOBEC1, FBLIM1, ARRDC1
